Paper: PMC5296256
Gene lists read by software from the paper's tables and supplementary files (Rummagene). Names were converted to human gene symbols, whatever the organism studied; row order is not kept.

Column: v1.xml-Table_1-Sensitive_cells
Genes (19): ANKRD7 MAP7D2 KIF5C WNK3 F11R CDCA7 PIEZO2 PASD1 BAIAP2L1 LYN FRMD3 CTSV RAPGEF5 PIP5K1B SHISA2 TMEM255A SCRN1 TEX15 PLS1

Column: v1.xml-Table_1-Resistant_cells
Genes (20): RBMS3 ABI3BP CFH LPAR1 XAF1 OLFML3 ABCA6 IL13RA2 CTSK IFI44L RGS4 FAT4 NPTX1 IFIT2 DOK5 MEOX2 GJA1 EDIL3 SEMA3A CCDC80
